Gene lists read by software from the paper's tables and supplementary files (Rummagene). Names were converted to human gene symbols, whatever the organism studied; row order is not kept.

Genes (12): ADRA2A, COMT, CYP1A2, CYP2B6, CYP2C19, CYP2C9, CYP2D6, CYP3A4, HTR2A, SLC6A4, UGT1A4, UGT2B15
Column: mhcl-16-1-26.nxml-TABLE-Gene

Paper: PMC12872347
